Paper: PMC5777140
Gene lists read by software from the paper's tables and supplementary files (Rummagene). Names were converted to human gene symbols, whatever the organism studied; row order is not kept.

Column: v1.xml-Table_2-Genes
Genes (10): PINK1 ATRX APBB2 SNCA SLC6A4 PRNP SERPINA3 CLU LRRK2 PLAU

Column: v1.xml-Table_4-Genes
Genes (39): GATA1 DYRK1A GAN CARF ATRX ATXN8 FMR1 REEP1 PHF8 ZNF81 IQSEC2 SOX3 KNL1 TUBA8 C9orf72 PEX13 CASK ATXN10 GDAP1 UBQLN2 ATXN3 AP1S2 TRPS1 ABCD2 TH ATXN2L KCNQ3 RPS6KA3 HUWE1 MAGT1 ACSL4 CRBN EIF2B3 GALNT17 MECP2 ATP7A ZNF141 NIPA1 KIRREL3
